Source: Rummagene, which extracts columns of genes from supplementary tables. Genes are given as human symbols even where the study used another organism, and not in the table's order.

Genes (1462): AAAS, AADAT, AANAT, ABAT, ABCC2, ABCD1, ABCD2, ABCG8, ABL1, ABL2, ACADVL, ACAT1, ACER1, ACER3, ACHE, ACOT9, ACOX2, ACSL3, ACSM2B, ACSM6, ACTA2, ACTC1, ACTN2, ACVR1, ADAM22, ADAMTS8, ADCY3, ADCY5, ADCY6, ADCY7, ADCY9, ADCYAP1, ADCYAP1R1, ADD1, ADGRB3, ADGRG3, ADGRL1, ADIPOQ, ADIRF, ADNP, ADRA1A, ADRA2A, ADRA2C, ADRB1, ADRB2, ADRB3, AGAP2, AGER, AGFG1, AGO2, AGPAT1, AGRN, AGTR2, AHSG, AIRE, AK1, AKAP13, AKR1B1, AKT1, AKT2, ALCAM, ALDH1L1, ALKBH1, ALOXE3, ALX3, AMBP, AMPH, ANG, ANGPT1, ANGPT2, ANK3, ANKIB1, ANKRD1, ANKRD33, ANO7, ANOS1, ANXA1, ANXA3, ANXA7, AOX1, AP2B1, APBB1IP, APLF, APLN, APLP1, APOB, APOBEC2, APOBEC3A, APOBEC3H, APOE, APP, APPL2, AR, ARCN1, ARF6, ARFGAP2, ARG1, ARG2, ARHGAP4, ARHGEF25, ARID2, ARPC1A, ARPP19, ARRB1, ARRB2, ARX, ASCL2, ASIC3, ASIC5, ASPM, ASZ1, ATE1, ATF4, ATF7IP, ATG5, ATG9A, ATP1B1, ATP2B4, ATP5IF1, ATP5ME, ATP6AP1, ATP6V0E1, ATP7A, ATP8A2, ATRX, ATXN1L, ATXN2L, AUH, AUTS2, AVPR1A, AVPR2, B2M, B3GALNT1, B3GAT3, B3GNT4, B3GNT8, BAD, BAG2, BAG3, BAIAP3, BAK1, BAX, BCL2, BCL2L1, BCL2L2, BCO2, BGLAP, BHLHE40, BLID, BMAL1, BMP10, BMP15, BMP2, BMP4, BMP5, BMP6, BMP7, BMP8A, BMPR1A, BNIP3, BOK, BPIFB1, BRAF, BRCA1, BRD4, BRF1, BSX, BTC, BTG2, BTK, BTN2A1, BTN3A2, BUB1, C2CD3, C3, C5AR2, C6orf89, CA2, CABIN1, CACNB2, CACNG4, CACYBP, CAD, CALCR, CALM1, CALM3, CAMK1, CAMKK2, CAMSAP1, CARD9, CARMIL1, CARMIL2, CASP3, CASP4, CASR, CASS4, CAT, CATSPERD, CBARP, CBLN1, CBX3, CCL16, CCL19, CCL23, CCL26, CCL4, CCL5, CCN1, CCN2, CCN3, CCNA2, CCNI2, CCNY, CCR3, CCR7, CCT2, CCT3, CD160, CD1D, CD1E, CD200R1, CD28, CD34, CD40LG, CD46, CD47, CDC14B, CDC23, CDC37, CDC40, CDC42EP3, CDCA5, CDK5RAP1, CEBPA, CEBPD, CELSR2, CENPA, CENPE, CENPP, CEP192, CEP250, CETP, CFAP54, CFL1, CFTR, CHAD, CHADL, CHKA, CHRAC1, CHRM1, CHRM5, CHRNA10, CHRNA3, CHRNB2, CHRNB4, CHST3, CHTOP, CHUK, CIB1, CITED1, CKAP5, CLCN1, CLCN7, CLEC10A, CLEC16A, CLEC4C, CLN3, CLPTM1, CLU, CNMD, CNOT1, CNOT11, CNOT6L, CNR1, CNR2, CNTF, CNTRL, COA6, COBL, COL1A2, COL27A1, COL3A1, COL4A1, COL4A3, COL5A2, COMMD6, COPS2, COX15, CPEB3, CPNE8, CPT1A, CR1, CRAT, CREB1, CREB3, CRHBP, CRHR1, CRKL, CRTAM, CRX, CRYGA, CSE1L, CSF1R, CSF2, CSK, CSNK1E, CSNK1G2, CSNK2B, CSTB, CTLA4, CTNNA2, CTNNB1, CTNNBIP1, CTSK, CTSL, CUL4A, CUL4B, CUX2, CX3CL1, CXCL10, CXCL12, CXCL13, CYFIP1, CYLD, CYP11B2, CYP19A1, CYP1A1, CYP26A1, CYP27A1, CYP2A13, CYP2R1, CYP39A1, CYP4F2, DAP, DAPK2, DAPK3, DCANP1, DCN, DDB1, DDB2, DDIAS, DDIT3, DDRGK1, DDX39B, DDX3X, DERL2, DGAT2, DGKI, DHCR24, DHRS1, DHX29, DLD, DLG1, DLGAP5, DLL1, DMAP1, DMBX1, DMD, DMPK, DMTN, DNAAF4, DNAJA1, DNAJA3, DNAJC6, DNM1, DNM2, DNMT3A, DNMT3B, DONSON, DPEP1, DPP10, DPP4, DPYSL4, DRC4, DRD2, DRD3, DRP2, DSC2, DSP, DTX3L, DUS1L, DUSP1, DVL3, DYNC1H1, DYNC2I1, DYNLL2, E2F1, E2F7, ECH1, EDNRB, EEF2, EFNA5, EFNB1, EFR3A, EGF, EGFLAM, EGLN1, EGR1, EHHADH, EHMT2, EIF2AK1, EIF2AK4, EIF4A3, EIF4B, EIF4G1, ELF3, ELOA, EMC10, EML2, EN1, ENDOG, ENO1, ENPP1, ENY2, EP300, EPAS1, EPHA4, EPHB1, EPHB3, EPHX2, EPM2AIP1, EPN1, EPO, EPPK1, ERBB2, ERBB4, ERCC1, ERCC2, ERCC6, ERCC6L2, EREG, ESM1, ETFBKMT, ETFDH, ETFRF1, ETS1, EXPH5, EXTL3, EYA1, EZH2, EZR, F2, F2R, F2RL1, FABP4, FAM107A, FBLN1, FBN2, FBP1, FBXL16, FBXO4, FBXO41, FBXW7, FCER1G, FCGR2B, FCHO1, FCRL3, FDXR, FERMT1, FFAR2, FFAR3, FGA, FGD2, FGF13, FGFBP1, FGFR1, FGFR2, FGFR4, FIGN, FITM2, FKBP1A, FLCN, FLOT2, FLRT2, FLT1, FLT3, FLVCR1, FMN1, FMNL2, FMO2, FOXA1, FOXC1, FOXD1, FOXF2, FOXH1, FOXL2, FOXN4, FRS2, FSCN2, FSHB, FXYD1, FXYD3, FYN, FZD1, FZD10, FZD7, GAB2, GAK, GAS6, GATA2, GATA3, GATA5, GATA6, GBE1, GBP2, GBP3, GBX2, GDF1, GDF9, GDNF, GGTLC1, GHR, GHRL, GHSR, GIGYF2, GINS2, GIPC1, GLI2, GLI3, GLRA1, GLRB, GLUD2, GLUL, GNA13, GNAO1, GNAS, GNB1, GNL1, GNPNAT1, GOLGA7, GORASP1, GOT1, GOT2, GPAM, GPAT4, GPC4, GPD1, GPER1, GPLD1, GPM6B, GPR119, GPR3, GPX6, GRB2, GREM1, GRIK2, GRIN1, GRIN2B, GRN, GRPEL2, GSC, GSG1L, GSK3A, GSKIP, GSTM3, GSX2, GTF2F1, GTF2F2, GTPBP4, GUCY1A2, GUCY2C, GUSB, H2AB1, H2AB2, H4C12, H4C8, H4C9, HACD1, HAMP, HAO2, HAS2, HAUS1, HAUS5, HAUS6, HBG1, HCLS1, HDAC4, HDAC9, HELLS, HELT, HEMK2, HES5, HEXIM2, HFE, HGF, HHLA2, HIF1A, HIKESHI, HLA-DMA, HLA-DPB1, HLA-DRB4, HLA-G, HLX, HMG20B, HMGB4, HMGCL, HMGCR, HMGCS1, HMOX1, HNF1B, HNRNPA0, HNRNPA2B1, HNRNPD, HNRNPL, HNRNPU, HOXA11, HOXA5, HOXB4, HOXB8, HOXD3, HPCA, HPN, HPRT1, HPS4, HRG, HS3ST2, HSD11B1, HSD17B10, HSD17B12, HSF2BP, HSP90AA1, HSP90AB1, HSPA1A, HSPA1B, HSPA1L, HSPA6, HSPA9, HSPB1, HSPE1, HTR1B, HTR2B, HTR2C, HTR3A, HTR5A, HTRA2, HTT, HVCN1, HYAL1, HYAL2, ID1, IFI6, IFIT1, IFIT5, IFNA10, IFNAR2, IFNGR1, IFT52, IGF1, IGF1R, IGF2, IGFBP1, IGSF9B, IHO1, IKBKE, IL10, IL12A, IL12RB1, IL13, IL15, IL17F, IL19, IL1RAPL1, IL20, IL23A, IL2RA, IL31RA, IL4, IL6, IMPACT, INAVA, ING4, INPP5D, INPPL1, INSL3, INTS12, INTS14, IPO5, IRAK3, IRS1, ISL2, ITCH, ITGA3, ITGB1, ITGB1BP1, ITGBL1, ITPKB, ITPR1, ITPR2, ITPR3, IVNS1ABP, JADE3, JARID2, JCAD, JMJD1C, JMY, JSRP1, JUN, JUP, KALRN, KANK1, KANK2, KARS1, KCNH2, KCNK2, KCNK4, KCNQ1, KCNV2, KCTD13, KDM1A, KDM3A, KHSRP, KIF16B, KIF26A, KIT, KLB, KLC1, KLC2, KLF1, KLF15, KLF4, KLHL15, KLRK1, KMO, KNL1, KPNA1, KRT6A, KRT82, KRTAP21-1, KSR2, LAMP2, LAMTOR4, LAMTOR5, LBX1, LCN2, LEF1, LGALS3, LGALS9, LHX1, LHX3, LIF, LILRA3, LILRA4, LILRB1, LIMCH1, LPL, LRFN2, LRP2, LRP6, LRP8, LRRC26, LRRC32, LRRC7, LRRC8C, LRRK2, LRRTM1, LRSAM1, LSR, LST1, LTA, LTC4S, LTK, LUZP4, LYN, LYPD5, LYZL2, MAD2L1, MADD, MAEA, MAFG, MAG, MAGOH, MALT1, MAOB, MAP1B, MAP1LC3A, MAP2K4, MAP3K3, MAP3K8, MAP4K1, MAP4K4, MAPK14, MAPK15, MCC, MCRS1, MDM2, MECP2, MED1, MEF2C, MESP1, MET, METAP2, METTL21C, METTL8, MFF, MGLL, MGST1, MIB1, MINPP1, MKKS, MKS1, MLXIPL, MMP12, MMP15, MMP2, MMP8, MOS, MOV10L1, MPC1, MRAP2, MRPL12, MRPL41, MRPL50, MRPS33, MSH3, MSRB2, MSX1, MSX2, MT-ND4, MT1M, MTA1, MTM1, MTMR2, MTMR8, MTNR1A, MTOR, MUCL1, MYDGF, MYH14, MYH6, MYH9, MYL2, MYL3, MYOCD, MYOD1, MZT1, NAGPA, NANOG, NAP1L1, NAP1L2, NCK1, NCOA2, NDE1, NDEL1, NDRG1, NDUFA10, NDUFB7, NDUFS4, NEDD4L, NEK2, NEURL1, NEUROG3, NF2, NFATC2, NFE2L2, NGDN, NHERF1, NKX2-2, NKX2-5, NLRP3, NME2, NMRK2, NNT, NOBOX, NOC2L, NOD2, NODAL, NOG, NOP53, NOS1AP, NOS3, NOTCH1, NOTCH4, NOX5, NPAP1, NPPA, NPR1, NPY2R, NR4A3, NRARP, NRROS, NRXN1, NSD3, NSMCE2, NSRP1, NT5C1B, NTF3, NTRK3, NTSR1, NUDT16, NUDT21, NUMA1, NUP107, NUP133, NUP155, NUP205, OAS2, OGFOD1, OGG1, OPA1, OPHN1, OPRD1, OPRK1, OPRL1, OPRM1, OR13C5, OR13F1, OR2A14, OR2T11, OR51E2, OR56A1, OR9A2, OSBPL3, OSM, OSR2, OXTR, P2RX1, P2RX3, P2RY2, PABIR1, PABPC4, PADI4, PAK1, PAQR3, PARK7, PARP16, PAWR, PAX2, PAXIP1, PCBD1, PCCB, PCDH12, PCM1, PCNA, PCSK1N, PDE4B, PDE8A, PDGFB, PDGFRA, PDHA2, PDIA3, PDK4, PDPK1, PDPN, PDZK1, PECR, PEF1, PELI1, PENK, PER2, PEX2, PEX7, PF4, PGK1, PGLYRP2, PGM1, PHB2, PHLDB1, PIGW, PIK3CA, PIK3R6, PIP5K1C, PKD2, PKDCC, PKN1, PKP3, PLA2G10, PLA2G4F, PLAU, PLCB2, PLCG1, PLEKHH2, PLK1, PLK2, PLSCR1, PLSCR2, PLTP, PLXDC1, PLXNA3, PNP, POFUT4, POLE3, POLG2, POLK, POLR1H, POLR2A, POLR2E, POLR2F, POLR3G, PON1, POSTN, POU3F3, POU4F1, POU4F2, PPARA, PPARD, PPARG, PPARGC1A, PPBP, PPIL2, PPM1D, PPP1CA, PPP1R15A, PPP1R15B, PPP1R2, PPP1R26, PPP2CA, PPP2R1A, PPP2R2A, PPP6R1, PRELP, PRKAA2, PRKACA, PRKCA, PRKCD, PRKCG, PRKCQ, PRKG1, PRKN, PRNP, PROCA1, PRODH, PROM2, PROX1, PRPF19, PRRC1, PSAP, PSD3, PSEN1, PSIP1, PSMA1, PSMA7, PSMB1, PSMB8, PSMD10, PSMD13, PSMD3, PSMD8, PSME1, PSME2, PSRC1, PTAFR, PTCHD3, PTEN, PTGDR, PTGES2, PTGS1, PTGS2, PTH, PTK2, PTK7, PTPA, PTPN11, PTPRS, PUM2, PXN, PYCARD, PYDC1, PYHIN1, R3HDML, RAB11FIP3, RAB17, RAB1A, RAB35, RAB3A, RAB5A, RAC1, RAC2, RADX, RAMP2, RANGAP1, RAPGEF2, RAPGEF3, RAPGEF4, RASA1, RASA3, RASAL3, RASSF1, RB1, RBFOX2, RBFOX3, RBMXL1, RC3H2, RCHY1, RDH11, RDH12, REG3G, REST, RETREG1, RETSAT, RFFL, RGN, RGS2, RGS4, RHAG, RHO, RHOA, RHOB, RHOC, RHOQ, RIF1, RIGI, RINL, RIPK1, RIPK3, RIPPLY2, RNASE6, RND1, RNF125, RNF13, RNF169, RNF175, RNF207, RNF34, RNF40, RNF8, ROBO2, ROR1, ROS1, RPF2, RPGRIP1L, RPL11, RPL22, RPL35A, RPL39, RPL41, RPS27A, RPS27L, RPS4Y2, RPS6KA1, RPS7, RRS1, RSPH9, RTEL1, RTF1, RUBCN, RUNX1, RYK, S100A12, S100A14, S1PR2, S1PR4, SALL1, SAMHD1, SAP30, SASH1, SASH3, SBDS, SC5D, SCIN, SCN2B, SCN3B, SCRIB, SCT, SCUBE1, SDAD1, SDHD, SEC11A, SEC13, SEC16B, SEC24B, SEC61B, SEH1L, SELENOK, SELENON, SEMA3A, SEMA4A, SEMA4B, SEMA4C, SEMA4D, SEMA6B, SERPINA12, SERTAD3, SESN3, SETX, SFN, SFRP1, SFRP5, SFTPA1, SFXN1, SGF29, SH2D1B, SH3BP1, SHANK3, SHH, SHLD3, SHMT1, SIAH3, SIK1, SIRT1, SIX1, SIX2, SIX3, SKIL, SKOR1, SLAMF7, SLC11A2, SLC12A7, SLC13A1, SLC17A6, SLC22A1, SLC25A1, SLC25A12, SLC26A5, SLC26A6, SLC26A8, SLC28A2, SLC30A10, SLC35C1, SLC35F6, SLC38A2, SLC39A12, SLC39A5, SLC41A1, SLC4A5, SLC6A12, SLC6A20, SLC6A3, SLC7A13, SLC7A2, SLC9A2, SLC9A4, SLC9C1, SLIT2, SLITRK1, SLITRK4, SLK, SLU7, SMAD7, SMARCAD1, SMC6, SMG1, SMPD1, SMPD2, SNAI1, SNAP25, SNAPIN, SNCA, SNCG, SNRPG, SNX4, SOCS1, SOCS2, SOCS5, SOCS7, SORD, SOS1, SOX10, SOX6, SPAG1, SPAST, SPATA13, SPATA18, SPATA25, SPDYA, SPIC, SPRED1, SPRN, SPTBN1, SRC, SRFBP1, SRGN, SRPX2, SRRT, SSX2IP, ST14, ST8SIA5, STAG3, STAT1, STH, STK25, STK39, STXBP4, SUMO1, SWAP70, SYMPK, SYNE4, SYNPO, SYNPO2, SYT1, SYT10, SYT11, SZT2, TAB3, TAC1, TACC3, TAF1, TAF6L, TAL1, TAPBP, TASOR, TBC1D17, TBX2, TBX20, TBX3, TBXA2R, TBXT, TCIM, TCN1, TEAD2, TERF2, TERF2IP, TERT, TEX15, TEX19, TF, TFAP2A, TFAP4, TFCP2L1, TGFA, TGFBR2, THADA, THBS1, THOC1, TIAM1, TICAM2, TIMM9, TIMP2, TIRAP, TLN2, TLR4, TLR6, TLR9, TMC1, TMC6, TMC8, TMED2, TMEM109, TMEM131L, TMEM225, TMEM38A, TMEM64, TMEM67, TMEM86B, TMSB4Y, TNF, TNFAIP3, TNFRSF19, TNFRSF1A, TNFRSF1B, TNFRSF21, TNFSF11, TNFSF13B, TNFSF14, TNKS, TNKS2, TOB2, TOMM7, TP73, TPH1, TPM1, TRAF2, TRAF6, TRAFD1, TREM2, TREX1, TRIM21, TRIM44, TRIM46, TRIM54, TRIM71, TRIML2, TRIP6, TRPC1, TRPM2, TRPM4, TRPV1, TRPV5, TSC1, TSHZ3, TSLP, TTBK1, TTC19, TTC8, TTK, TUBB2B, TWIST1, TWSG1, TXK, TYMS, TYRO3, TYROBP, UBA52, UBB, UBD, UBE2D1, UBE2D2, UBE2L3, UBXN2B, UFD1, UFL1, UGT1A1, UHMK1, UNC13D, UNC5D, UPB1, UPF3B, USP14, USP16, USP17L2, USP18, USP25, USP7, UTP15, VAC14, VAPA, VASH1, VAV3, VCL, VEGFC, VEGFD, VMA12, VPS13D, VPS25, VPS37A, VPS4A, VRK3, WAC, WAPL, WASF3, WASHC2C, WDR36, WDR5B, WFDC1, WIZ, WNK3, WNT1, WNT10B, WNT11, WNT2B, WNT3, WNT4, WNT5A, WNT6, WT1, WWTR1, XAB2, XBP1, XIAP, XKR6, XRCC5, YOD1, YWHAB, YWHAE, YWHAQ, YY1, ZBTB1, ZCCHC4, ZDHHC20, ZDHHC6, ZEB1, ZEB2, ZFP36L1, ZFPM1, ZFPM2, ZFX, ZFYVE26, ZFYVE27, ZHX2, ZMYND11, ZNF365, ZNF830, ZP3
Column: bt-30-1-98-supple2.xlsx-GO_BP-Unnamed_67

Genes (1456): AANAT, ABAT, ABCA1, ABCD1, ABL1, ABT1, ACACB, ACAN, ACAP3, ACAT2, ACE2, ACER2, ACOT9, ACOX1, ACOX3, ACP3, ACSF3, ACSL3, ACSM2A, ACTA1, ACTB, ACTR5, ACVR1C, ADAM15, ADAM17, ADAM30, ADAMDEC1, ADAMTS3, ADARB1, ADCY5, ADCY6, ADCY8, ADD3, ADGRG1, ADGRL1, ADGRV1, ADH4, ADIPOQ, ADORA1, ADORA2A, ADRA2B, AGFG1, AGPAT2, AGRN, AHCY, AIF1, AK2, AKAP13, AKAP6, AKAP8L, AKR1B10, AKR1C4, AKT1, AKT1S1, AKT2, ALDH3A2, ALDH4A1, ALK, ALKAL2, ALOX15, AMBP, AMELX, AMT, ANGPT1, ANGPT2, ANK2, ANXA2, ANXA3, ANXA4, ANXA5, AP3B2, APC, APEX1, APIP, APOA1, APOA2, APOBEC1, APOBEC3B, APOBEC3F, APOE, APOH, APOM, ARAP1, ARF4, ARFGEF1, ARG1, ARG2, ARHGAP33, ARHGAP4, ARHGEF12, ARHGEF15, ARHGEF16, ARHGEF37, ARL2, ARNT, ARPP19, ARRB2, ASCL1, ASNS, ASPA, ASPH, ATAD2B, ATAD5, ATM, ATP1B2, ATP2A2, ATP4A, ATP5PF, ATP6V0E2, ATP6V1E2, ATP7A, ATP8B1, ATRAID, ATRX, ATXN3, AVIL, AVP, AVPR2, AXL, AZU1, B2M, B3GALT2, BACE1, BAK1, BAX, BBS1, BBS2, BCL11B, BCL2, BCL3, BCO1, BDKRB1, BDNF, BECN1, BHMT2, BIN1, BLK, BLM, BMAL2, BMP10, BMP2K, BMP4, BMP5, BMP7, BMPR1A, BMPR1B, BNIP1, BNIP3L, BRD4, BRD7, BRINP2, BTBD17, BTG2, BTN2A2, BTNL3, BTRC, BUB1B, C10orf90, C1QC, C1QTNF1, C5AR2, CABP4, CACNA1B, CACNB3, CALM1, CAMK2A, CAMK2D, CAMKK2, CAMSAP2, CAPN3, CAPRIN2, CARMIL1, CARMIL2, CASP5, CASP8, CASR, CBLL1, CBX3, CCAR2, CCDC40, CCDC85B, CCL17, CCL20, CCL21, CCL24, CCL26, CCL3, CCL5, CCN2, CCN3, CCND1, CCR1, CCR2, CCT2, CD109, CD14, CD160, CD19, CD1E, CD226, CD300LF, CD36, CD3G, CD46, CD55, CD74, CD81, CDC40, CDC42, CDC42EP3, CDK1, CDK19, CDK5RAP1, CEACAM1, CEBPA, CEBPB, CELF6, CENPF, CEP250, CEP295, CEP43, CERS2, CETN2, CFAP69, CFHR4, CFL2, CFLAR, CGAS, CHCHD10, CHEK2, CHGA, CHMP1A, CHMP2A, CHMP4A, CHODL, CHP1, CHRM2, CHRNA3, CHRNA4, CHST12, CIB1, CIRBP, CISH, CITED1, CITED2, CKS1B, CKS2, CLASP1, CLCF1, CLCN2, CLCN3, CLCNKA, CLIC4, CLIC6, CLN5, CLPS, CLSTN1, CLTA, CLU, CMA1, CNKSR3, CNOT12, CNOT6L, CNR1, CNTN1, CNTN2, COG2, COL2A1, COL4A2, COL5A1, COL6A1, COMP, COQ2, CORO1A, CORO1B, COX20, COX7A1, COX8C, CR1, CRADD, CRCP, CREB1, CREB3, CREBRF, CREM, CRH, CRIP1, CRIPTO, CRKL, CRMP1, CROT, CRP, CRTAC1, CRTC2, CRYAB, CRYGB, CSF1, CSF1R, CSF2, CSF3, CSNK1D, CSNK1G2, CSNK1G3, CSNK2A1, CSPG4, CSTL1, CTNNB1, CTNS, CTSK, CTSL, CTSS, CUL3, CUL4A, CXCL1, CXCL13, CYB5A, CYBA, CYP27A1, CYP27B1, CYP2B6, CYP2U1, CYP4A11, CYP4F12, CYREN, CYRIB, DAB2, DAB2IP, DAGLA, DBN1, DCTN1, DCTN5, DDAH1, DDB1, DDB2, DDIT3, DDX17, DDX39B, DDX4, DECR1, DECR2, DEFA1B, DEFB104A, DERL3, DET1, DGKA, DGKI, DHFR, DHRS7C, DHRSX, DHX36, DHX58, DIS3, DKK1, DLG1, DLG2, DLG4, DLG5, DMPK, DMTN, DNA2, DNAAF1, DNAJB9, DNAJC15, DNM2, DNM3, DNMT3B, DPEP1, DPP4, DPP6, DRD1, DRD3, DRD4, DRG1, DSCAM, DSCAML1, DSG1, DSG2, DSPP, DTX1, DTX2, DUSP1, DUSP10, DUSP26, DYNC1I1, DYNC1LI1, DYSF, DZIP1, ECT2, EDARADD, EFEMP1, EFNA1, EFNB2, EGFR, EGLN3, EGR1, EGR3, EHHADH, EIF4A2, EIF4EBP3, EIF5, ELANE, ELF5, ELK1, ELL, EMILIN1, EN2, ENOSF1, ENPP1, ENPP3, ENTPD2, EPB41L5, EPHA1, EPHB2, EPO, ERBB2, ERBB3, ERCC3, EREG, ERO1A, ERRFI1, ESM1, ESRRA, ETS1, ETS2, EXO1, EXOC1, EXOC8, EXOSC8, EXT1, EYA2, EZH2, F11, F11R, F2, F2R, F2RL1, F3, FAAH, FADD, FADS1, FAF1, FASN, FBL, FBLN1, FBN1, FBXL3, FBXL5, FBXL7, FBXO2, FBXW7, FDFT1, FER, FERMT1, FFAR1, FFAR2, FFAR3, FGA, FGB, FGD2, FGF1, FGF13, FGF9, FGFR1, FIGNL1, FIS1, FKBP14, FKBP1B, FKTN, FLG, FLRT1, FMN2, FMO3, FMR1, FOLR1, FOXA2, FOXD1, FOXG1, FOXH1, FOXI1, FOXJ1, FOXM1, FOXN4, FOXO3, FOXO4, FOXP3, FRS2, FTCD, FTHL17, FUS, FXYD3, FYN, FZD1, FZD10, FZR1, G6PD, GADD45B, GADD45G, GAK, GALC, GALNT10, GALNT6, GALR1, GAS2L1, GATA1, GATA2, GATA3, GBA1, GBP3, GBX1, GCG, GCGR, GCLC, GCN1, GCNT2, GDF15, GDF2, GDF6, GDF7, GDI1, GDNF, GEMIN4, GFI1, GHRL, GHSR, GIP, GIPC1, GJA10, GK, GLDN, GLI3, GLMN, GLRA2, GLRB, GLUL, GMPS, GNAS, GNG7, GNRH1, GOT2, GP1BA, GPC3, GPD1, GPD2, GPI, GPNMB, GPR27, GPR3, GPR37L1, GPRC5B, GRB10, GREM2, GRHPR, GRIA1, GRID2, GRIN1, GRM6, GSK3A, GSK3B, GSN, GSTM4, GSTP1, GTF2F2, GTF2H1, GTF3C5, GUCA1A, GUCY2F, GYG2, H2AB1, H2BC12L, H3C1, H4C11, H4C2, HABP4, HARS1, HAUS4, HBG2, HBS1L, HDAC2, HDAC3, HDAC4, HDAC7, HDAC9, HEXB, HEXIM1, HEY2, HFE, HGF, HGSNAT, HIGD1A, HLA-DMB, HLA-DRB5, HLA-E, HLX, HMGA2, HMGB1, HMGB2, HMGB4, HMGCR, HMGCS1, HMOX1, HNF4A, HNRNPC, HOOK3, HOXA3, HOXA5, HOXB5, HOXD9, HPGD, HPN, HPSE, HRAS, HRG, HS2ST1, HS3ST1, HS3ST5, HSD17B12, HSF1, HSP90AB1, HSPA1A, HSPA1B, HSPA5, HSPD1, HTR1B, HTR2A, HTR6, HTR7, HTRA2, HTT, HUS1B, HYAL1, IAPP, ICAM1, ID1, ID2, IFI16, IFNA13, IFNB1, IFNG, IFNGR2, IFT140, IFT172, IFT38, IFT57, IGF1, IGFBP1, IGSF22, IKBKB, IL12B, IL13RA2, IL18, IL1B, IL1RAPL1, IL22, IL27RA, IL31RA, IL33, IL36B, IL4, IL5, IL6R, IL7R, ILK, IMMP2L, INCA1, INPP5E, INPP5F, INSR, INTS13, INTS2, IQGAP2, IQGAP3, IQSEC1, IRAK1, IRAK3, IRAK4, IRF1, IRS2, ISY1, ITGA4, ITPR2, ITPR3, JAK2, JAK3, JAM3, JMJD6, JPH1, JPH2, KANK2, KANK4, KAT6A, KCNC1, KCNE2, KCNG3, KCNIP2, KCNQ1, KCTD7, KDM1A, KDM3A, KDM5B, KDM6B, KEL, KIAA0753, KIF11, KIF3C, KIF4B, KIF6, KITLG, KLF15, KLF4, KLHL12, KLHL40, KLKB1, KLRK1, KMT5A, KPNB1, KRT83, KRTAP21-2, LAMTOR5, LARGE2, LARP1, LCE1D, LEF1, LEMD2, LEP, LHX3, LIAS, LIF, LIG1, LIG4, LIMA1, LIME1, LIPC, LMNA, LMOD1, LPAR1, LPAR2, LPO, LPXN, LRFN1, LRG1, LRP1, LRP5, LRRK2, LRRTM1, LRTM1, LYN, LYPD6, LYPLA1, LYZL4, MACF1, MAEL, MAGED1, MAGI3, MAJIN, MALT1, MANF, MAP1B, MAP2K4, MAP6, MAPK1, MAPK3, MAPRE2, MARCKS, MARK2, MAVS, MBD3, MCEE, MCFD2, MCM9, MCU, MDH1, MDM2, MECP2, MED1, MED12, MEF2C, MEFV, MEIS2, MET, METTL21C, METTL6, MFGE8, MFN2, MGST2, MICB, MIF, MINK1, MIOS, MISO1, MKS1, MLH1, MMP14, MMP8, MORF4L1, MPHOSPH8, MPI, MRNIP, MRPL40, MRPL55, MRPS12, MSR1, MSX2, MT1X, MTA3, MTHFR, MTM1, MTMR7, MTNR1B, MTOR, MTPN, MTUS1, MUC1, MX1, MYADM, MYB, MYC, MYH10, MYH6, MYL3, MYL4, MYL6B, MYLK3, MYO7A, MYO9A, MYOM2, MYOZ1, NAA80, NACC2, NANOS2, NAP1L2, NAT10, NAV3, NBN, NBR1, NCBP1, NCF1, NCK2, NCKAP1, NCOA1, NCS1, NDE1, NDEL1, NDUFAB1, NDUFB8, NDUFS5, NDUFS6, NEDD4, NELFA, NELL1, NETO1, NEU3, NEURL1, NEUROD1, NF1, NF2, NFAM1, NFE2, NFE2L2, NFIC, NFKBIZ, NIPA1, NKAIN3, NKX3-1, NLGN2, NLRP1, NLRP3, NOD2, NODAL, NOG, NOP14, NOP53, NOTCH1, NOTCH3, NPC2, NPPA, NPPC, NPR3, NPRL3, NR1H2, NR5A1, NRG3, NRK, NRXN2, NTF3, NTF4, NTN1, NTSR1, NUCKS1, NUP160, NUP62, NUP93, OAS3, OIP5, OPA1, OPN1MW, OPRL1, OPRM1, OR10J5, OR13C8, OR2A14, OR6B1, OS9, OSGEPL1, OSGIN1, OSM, OTX1, OXCT1, OXT, P2RX3, P2RX4, P2RX7, P2RY4, PACSIN3, PADI4, PAK1, PAK4, PALLD, PAM, PARD3, PARD3B, PARK7, PARP1, PAX1, PAX2, PAX6, PCBD1, PCF11, PCLO, PCNA, PCNT, PCSK9, PDCD5, PDE12, PDE1B, PDE4D, PDGFC, PDGFRB, PDHA1, PDHB, PDLIM5, PDP1, PDPK1, PDS5A, PECAM1, PELO, PEX3, PGF, PGK2, PGLYRP2, PGM2L1, PHB2, PHF1, PHF23, PHLDA3, PHOSPHO1, PIAS2, PIBF1, PIH1D1, PIK3R1, PIP5K1C, PISD, PKD1L1, PKD2, PKDCC, PKIA, PKLR, PKP1, PLA2G12B, PLA2G4F, PLA2R1, PLAAT3, PLCB2, PLCG1, PLCH2, PLCL2, PLEKHA1, PLSCR3, PMCH, PMEL, PML, PMVK, PNKP, PNPLA8, POFUT2, POLA1, POLR1B, POLR2B, POLR2F, POLR2H, POLR3C, POLR3K, POPDC1, POR, PORCN, POU4F3, PPARD, PPARG, PPM1B, PPM1E, PPME1, PPP1CA, PPP1R10, PPP1R2B, PPP1R3A, PPP1R3B, PPP1R9B, PPP2R2B, PPP2R5B, PPP3CB, PPT1, PPT2, PRCP, PRDM1, PRDX1, PRDX2, PRDX5, PRDX6, PRICKLE1, PRICKLE2, PRKAA1, PRKACA, PRKACB, PRKAG2, PRKCB, PRKCE, PRKCI, PRKCQ, PRKD1, PRKN, PRLH, PROP1, PROX1, PRR16, PSAP, PSEN1, PSMA2, PSMB1, PSMB11, PSMB2, PSMB9, PSMC3, PSMD11, PSMD4, PSMD9, PSME1, PSME2, PSME4, PTBP3, PTCD2, PTCH1, PTEN, PTGER2, PTGES3, PTGIS, PTGS2, PTH2, PTK2, PTK2B, PTK6, PTK7, PTN, PTPN2, PTPN22, PTPN9, PTPRC, PTPRJ, PTPRN, PYCARD, PYGB, RAB11A, RAB11FIP2, RAB31, RAB34, RAB39B, RAB3A, RAB5A, RAB7A, RAB9B, RAC1, RAD51, RAD9A, RALA, RAN, RANGRF, RAP1A, RAP1GDS1, RAPGEF1, RAPGEF3, RASAL3, RASGEF1B, RASGRF1, RBM15B, RBM20, RBM24, RBPJ, RBX1, RC3H1, RC3H2, RDH11, RELA, RELN, RESF1, RGS9, RHCE, RHOA, RHOBTB2, RHOC, RHOU, RHOV, RIF1, RIGI, RIPK1, RIPOR2, RIT2, RLBP1, RMP64, RNASEL, RNF168, RNF180, RNF185, RNF43, ROBO1, ROBO2, ROCK2, RPL10A, RPL10L, RPL23A, RPL30, RPL35, RPL36A, RPL37, RPL39, RPL39L, RPL41, RPS6KA3, RPS6KB1, RPS8, RRAGA, RRS1, RSPO1, RSPO4, RTEL1, RTN4RL2, RUNX2, RUNX3, RYR2, S100A6, SAA1, SALL1, SAMD5, SAMTOR, SASH1, SCARA3, SCD, SCN4B, SDC4, SDCBP, SDHAF2, SDR16C5, SEC22B, SEC23IP, SEC31A, SEH1L, SELENOS, SELENOT, SEMA3C, SEMA3E, SEMA3F, SEMA3G, SEMA4D, SEMA4F, SEMA5A, SENP1, SERINC3, SERPINA11, SERPINA5, SERPINB9, SETD2, SEZ6, SF3A3, SFPQ, SFRP1, SFRP4, SGK1, SGPL1, SH2D1A, SH3D19, SH3GLB1, SHANK1, SHANK2, SHMT2, SIK2, SIN3A, SIRT1, SIRT2, SIX1, SIX4, SLC10A6, SLC11A1, SLC12A7, SLC17A3, SLC19A1, SLC22A3, SLC24A4, SLC25A23, SLC25A27, SLC25A33, SLC28A1, SLC29A1, SLC34A3, SLC35B3, SLC38A10, SLC38A2, SLC38A3, SLC39A10, SLC44A3, SLC46A1, SLC66A1, SLC66A2, SLC6A3, SLC6A4, SLC7A1, SLC9A1, SLC9A3, SLIT2, SLMAP, SLN, SLX1B, SMAD2, SMAD4, SMAP1, SMARCAD1, SMPD1, SMPD3, SMURF1, SMYD1, SNAP23, SNAP91, SNCA, SNRNP35, SNRPA, SOAT1, SOCS2, SOD1, SORBS1, SOS1, SOX1, SOX11, SOX8, SOX9, SP3, SPAST, SPEM1, SPIDR, SPINT3, SPON1, SPPL3, SPR, SPTBN2, SPTBN4, SRC, SRD5A1, SREBF1, SRF, SRGAP2, SRGN, SRPK1, SRPX, SRRM4, SRSF1, STAB1, STAC2, STAG2, STAP1, STAP2, STARD6, STAT3, STAT6, STK11IP, STK39, STMN1, STMN2, STRAP, STX12, STX3, SULF1, SULF2, SUN1, SVBP, SWAP70, SYK, SYNJ2BP, SYT13, SYT2, SYT4, SYT6, TAB1, TAB3, TACR2, TAF11L2, TAF1L, TAF3, TAOK1, TAS1R2, TASOR, TBC1D20, TBCD, TBR1, TBX2, TBX5, TCAF2, TCAP, TCF7L2, TCN2, TDRD1, TEAD2, TEK, TERT, TET3, TFAP2A, TFCP2L1, TFR2, TGFB1, TGFBR3, TH, THBS4, THEM4, THRSP, THY1, TIMM17A, TIMM8B, TIPARP, TIRAP, TLL1, TLR2, TLR9, TMC2, TMC8, TMEM131L, TMEM144, TMEM178A, TMEM64, TMPRSS6, TMX1, TNC, TNF, TNFRSF10B, TNFRSF18, TNFRSF21, TOGARAM1, TOP2A, TP63, TP73, TPH1, TPK1, TPM2, TRAF2, TRAF3IP2, TRAF6, TRAF7, TRAFD1, TRAPPC2, TREM2, TREX1, TRIM22, TRIM25, TRIM38, TRIM40, TRIM6, TRIM72, TRMT10C, TRPC5, TSC1, TSC2, TSPO, TSSK2, TTK, TUBD1, TUBE1, TUBGCP5, TUBGCP6, TWIST1, TXNDC8, UBB, UBE2C, UBE2D3, UBE2E1, UBE2J2, UBE2U, UBN1, UCN, UCP2, UFL1, UGCG, UHRF2, UNC13D, UNC5B, UPRT, UQCC3, USP17L2, USP30, USP49, UVRAG, VANGL2, VASH1, VASP, VAX1, VAX2, VCAM1, VCL, VCP, VDR, VIL1, VILL, VIT, VPS13C, VPS18, VPS4B, VTCN1, VTI1A, WBP2, WDR33, WDR81, WIPF2, WNK4, WNT11, WNT4, WNT5A, WNT5B, WRAP53, XCL1, XDH, XRCC3, YBX3, YJU2, YTHDF1, YWHAE, YWHAG, ZBTB17, ZBTB7A, ZC3H12A, ZCCHC3, ZDHHC2, ZDHHC24, ZFP36, ZFP36L1, ZFP36L2, ZFPM2, ZMPSTE24, ZMYND11, ZNF16, ZNF431, ZP3, ZPBP2, ZSCAN10, ZSWIM2
Column: bt-30-1-98-supple2.xlsx-GO_BP-Unnamed_68

Paper: PMC8724844 (part 37 of 138)
